Gene lists read by software from the paper's tables and supplementary files (Rummagene). Names were converted to human gene symbols, whatever the organism studied; row order is not kept.

Genes (67): ACTN4 ADAM22 ALB ARHGEF11 ASF1A BTLA CADM1 CDC5L CDH5 CEBPD CNTN2 CNTNAP2 CTCF CTNNB1 DDX20 DMAP1 DNMT1 DTNBP1 EFNA3 EFNB1 EFNB2 EFNB3 EIF4A1 EIF4G1 EPB41L3 EPHA1 EPHA4 EPHA7 FLT4 FOXD3 GRIN2A HIRA KCNA4 KCNAB3 KDR LEF1 MAD2L2 MDM4 MITF NCK1 NF2 NGFR PANX1 PARD6A PIAS3 PITX2 POU5F1 PTPN11 RAP2A RBM17 REV1 REV3L SDC4 SF3B4 SFTPD SIRPA SIX3 SMN2 SRC SUCLG1 SUFU TAF1 TNFRSF14 TNIK VEGFA VEGFD WDR20
Column: BMRI2014-891945.nxml--Gene_name
Caption: FDRs lower than 0.05 among 215 candidate genes, thereby obtaining 67 genes, listed in **Table 1**  Candidate genes with permutation FDR lower than 0.05PANX1MAD2L2EFNB2REV1ADAM22EPHA4EIF4A1KCNAB3DMAP1CADM1WDR20EPB41L3REV3LCNTNAP2MDM4ARHGEF11SFTPDRBM17SMN2RAP2AEPHA1KCNA4SUCLG1TNIKASF1AACTN4HIRAKDRPITX2CNTN2TAF1MITFFOXD3CTCFSF3B4SRCVEGFAEFNB3EPHA7SUFUEIF4G1SIX3DNMT1DDX20EFNA3DTNBP1CTNNB1FIGFLEF1TNFRSF14NCK1FLT4BTLAGRIN2APIAS3SDC4CEBPDSIRPANF2PARD6AEFNB1NGFRCDH5POU5F1CDC5LALBPTPN11

Paper: PMC4094879
